Gene lists read by software from the paper's tables and supplementary files (Rummagene). Names were converted to human gene symbols, whatever the organism studied; row order is not kept.

Genes (36): MTCH2 METAP1D TXN2 FDXR MRPL9 PET100 ALDH2 HIGD1A PRELID1 CYP27B1 SLIRP GTPBP3 SCO1 PTRH2 ME3 CYP11A1 RHOT1 MIEF2 ATPAF1 COQ4 SLC25A15 TK2 NDUFA9 SDHAF4 GRHPR COX20 TMEM126B ACAD8 COX4I2 TSFM NDUFAF7 MIGA1 SERHL2 BAX DDX28 FAHD2A
Column: lupus-13-2-s001.docx-0-Gene

Paper: PMC13583878
